Paper: PMC13550478
Source: Rummagene, which extracts columns of genes from supplementary tables. Genes are given as human symbols even where the study used another organism, and not in the table's order.

Column: 41467_2026_76379_MOESM1_ESM.pdf-1-Gene
Genes (5): CASP3 FGF21 IL12RB1 LBR PDLIM7

Column: 41467_2026_76379_MOESM3_ESM.xlsx-Supplementary_Data_6-Unnamed_2
Genes (7): CASP3 FGF21 IL12RB1 LBR MSRA PDLIM7 SNX9

Column: 41467_2026_76379_MOESM6_ESM.xlsx-Source_Data_S_Figure3-gene
Genes (9): CASP3 IL12RB1 LBR MAVS MSRA PDLIM7 SERPINB1 SNX9 ST6GAL1
